Paper: PMC7250529
Source: Rummagene, which extracts columns of genes from supplementary tables. Genes are given as human symbols even where the study used another organism, and not in the table's order.

Column: v1.xml-Table_2-Unnamed_1
Genes (19): APC, ATM, BRCA1, BRCA2, CDH1, CDKN2A, CHEK2, MLH1, MSH2, MSH6, MUTYH, NF1, PALB2, PMS2, PTEN, RAD50, RAD51, STK11, TP53
